Source: Rummagene, which extracts columns of genes from supplementary tables. Genes are given as human symbols even where the study used another organism, and not in the table's order.

Genes (92): AFF3, ALK, APC, AR, ASXL1, ATM, ATR, ATRX, AXIN2, BLM, BRCA1, BRCA2, CBL, CBLB, CDKN2A, CHD4, COL2A1, CREB3L1, CREB3L2, DROSHA, EGFR, ELN, EP300, ERBB2, ERCC5, EZH2, FANCB, FANCD2, FANCG, FAT1, FAT4, FGFR2, FLT3, FOXA1, FOXL2, GATA2, HIF1A, HLA-A, HNF1A, IL6ST, IL7R, JAK3, KAT6B, KCNJ5, KDM6A, KDR, KIT, KMT2C, KMT2D, MAML2, MAP2K2, MEN1, MN1, MSH2, NCOA2, NCOA4, NCOR2, NF1, NFKBIE, NOTCH1, NOTCH2, NRG1, NSD1, OMD, PCM1, PDCD1LG2, PIK3CA, POLE, PTCH1, PTPN13, PTPRB, RANBP17, RET, RNF43, SDHA, SETBP1, SH2B3, SPEN, STAT3, STK11, TCF3, TCF7L2, TERT, TET2, TNFRSF14, TP53, TRRAP, TSC1, WWTR1, ZFHX3, ZNF384, ZRSR2
Column: pone.0205022.s007.xlsx-Sheet1-Unnamed_7
Caption: and ExAC, was exhibited on the mutations observed in hiPSCs in the COSMIC database (**S7 Table**)  Allele frequency in public database on COSMIC cancer mutations observed in hiPSCs.(XLSX)  Click here for additional data file

Genes (253): AATF, ACOT8, ADGRG2, AFG2A, AFG3L2, AIM2, ALMS1, AMMECR1, ANKRD13C, ARF5, ATG101, ATG4A, ATP5F1C, ATP5PO, ATP6AP2, AURKAIP1, BAZ1A, BEX2, BEX3, BEX4, C1R, CBY1, CCDC88A, CCT4, CCT7, CD47, CDC16, CDC20, CDC25A, CDC40, CELSR2, CEP162, CERS5, CFAP20, CLDN11, CMTM7, COBL, COMMD1, CYBC1, DDAH1, DDRGK1, DDX17, DENND2B, DESI2, DHX8, DIAPH2, DRAM1, E2F5, EFCAB7, EGFL6, EIF1AX, EIF2B2, EMC9, EMD, EPB41L5, ERC1, ETNK1, EXOC2, FA2H, FAM13A, FAM199X, FAM32A, FAN1, FARSB, FBXL3, FHL2, FRMD5, FUBP1, FUNDC1, FZD7, GID8, GNAI3, GNPDA1, GON4L, GON7, GOSR2, GPM6B, GPN1, GPR107, GPR143, GPR176, GYG2, HACD1, HACL2, HAUS6, HDAC9, HERC5, HMGB3, HNRNPAB, HPRT1, HSP90B1, IARS1, IL17RD, ILRUN, IMMT, INSIG1, ITGA6, ITM2C, IVD, KCTD15, KCTD5, KISS1R, KLHL20, LAMP1, LARS1, LDAH, LMO3, LOC389831, LPCAT1, LRCH2, LSM7, MANEAL, MAPRE1, MCM7, MDH2, METTL17, MIB1, MLPH, MPC2, MPHOSPH6, MRPL14, MRPL17, MRPL42, MRPL58, MSL3, MSTO1, MTCH1, MTHFD2L, NAB1, NAP1L3, NAP1L5, NDUFB11, NFATC2IP, NLGN4X, NPLOC4, NTPCR, NUB1, OAZ2, OFD1, OGFOD1, OSBPL3, PAFAH1B1, PARL, PARP1, PATZ1, PAXBP1, PCNX2, PCYT1A, PDHA1, PDHX, PDK3, PEG10, PGM2, PHKA2, PHLDB2, PIGA, PIK3R2, PIM2, PIN4, PIP4K2B, PITHD1, PLS3, POLR3G, POMZP3, PPP1R11, PRDX4, PREPL, PREX2, PRICKLE1, PRPS1, PRSS35, PSEN2, PSMD1, PTPRG, PWWP2A, RAD54B, RALGAPB, RAP2C, RBM10, RCL1, RDX, RFLNB, RFX3, RIMKLB, RNF121, ROR1, RPS16, RPS4X, RRP7A, SAMHD1, SCG5, SENP2, SH3KBP1, SKAP2, SLC25A4, SLF1, SMG7, SMS, SNTB2, SPOPL, SRXN1, SSBP3, STK35, STX4, TBC1D2B, TBCB, TFE3, TIA1, TLE4, TMEM131L, TMEM147, TMEM200A, TMEM223, TMEM260, TMEM47, TMEM9B, TMTC1, TPD52, TPR, TPRKB, TRDMT1, TRMT112, TSPAN33, TSPAN6, TTC3, TWF1, TXLNG, UBE3D, UBFD1, UNC13A, UNC13B, UNG, USP27X, VPS35, VRK2, WDR44, WDR81, WIPI2, XKR8, YAP1, YIPF1, ZDHHC21, ZFX, ZNF263, ZNF286A, ZNF317, ZNF440, ZNF511, ZNF665, ZNF677, ZNF680, ZNG1A, ZRSR2
Column: pone.0205022.s004.xlsx-Sheet1-Unnamed_1
Caption: exhibited statistically significant positive or negative correlation (p < 0.01) with both two variables (**S4 Table**)  Genes correlated to tumor incidence and latency in hiPSCs.(XLSX)  Click here for additional data file

Genes (604): ABI1, ABL1, ABL2, ACKR3, ACSL3, ACSL6, ACVR1, ACVR1B, AFDN, AFF1, AFF3, AFF4, AKAP9, AKT1, AKT2, ALDH2, ALK, AMER1, APC, APOBEC3B, AR, ARHGAP26, ARHGEF12, ARID1A, ARID1B, ARID2, ARNT, ASPSCR1, ASXL1, ATF1, ATIC, ATM, ATP1A1, ATP2B3, ATR, ATRX, AXIN1, AXIN2, B2M, BAP1, BCL10, BCL11A, BCL11B, BCL2, BCL3, BCL6, BCL7A, BCL9, BCOR, BCORL1, BCR, BIRC3, BLM, BMPR1A, BRAF, BRCA1, BRCA2, BRD3, BRD4, BRIP1, BTG1, BUB1B, CACNA1D, CALR, CAMTA1, CANT1, CARD11, CARS1, CASP8, CBFA2T3, CBFB, CBL, CBLB, CBLC, CCDC6, CCNB1IP1, CCND1, CCND2, CCND3, CCNE1, CD274, CD74, CD79A, CD79B, CDC73, CDH1, CDH11, CDK12, CDK4, CDK6, CDKN1B, CDKN2A, CDKN2C, CDX2, CEBPA, CEP43, CEP89, CHCHD7, CHD4, CHEK1, CHEK2, CHIC2, CIC, CIITA, CLIP1, CLP1, CLTC, CLTCL1, CNBP, CNOT3, CNTRL, COL1A1, COL2A1, COX6C, CREB1, CREB3L1, CREB3L2, CREBBP, CRLF2, CRTC1, CRTC3, CSF3R, CTCF, CTNNB1, CUX1, CXCR4, CYLD, DAXX, DCTN1, DDB2, DDIT3, DDR2, DDX10, DDX3X, DDX5, DDX6, DEK, DICER1, DNAJB1, DNM2, DNMT3A, DROSHA, EBF1, ECT2L, EGFR, EIF3E, EIF4A2, ELF4, ELK4, ELL, ELN, EML4, EP300, EPS15, ERBB2, ERBB3, ERBB4, ERC1, ERCC2, ERCC3, ERCC4, ERCC5, ERCC6, ERG, ESR1, ETNK1, ETV1, ETV4, ETV5, ETV6, EWSR1, EXT1, EXT2, EZH2, EZR, FAM131B, FANCA, FANCB, FANCC, FANCD2, FANCE, FANCF, FANCG, FANCI, FANCL, FANCM, FAS, FAT1, FAT4, FBXO11, FBXW7, FCGR2B, FCRL4, FEV, FGFR1, FGFR2, FGFR3, FGFR4, FH, FHIT, FIP1L1, FLCN, FLI1, FLT3, FLT4, FNBP1, FOXA1, FOXL2, FOXO1, FOXO3, FOXO4, FOXP1, FSTL3, FUBP1, FUS, GAS7, GATA1, GATA2, GATA3, GMPS, GNA11, GNAQ, GNAS, GOLGA5, GOPC, GPC3, GPHN, GRIN2A, H3-3A, H3-3B, H3C2, H4C9, HERPUD1, HEY1, HIF1A, HIP1, HLA-A, HLF, HMGA1, HMGA2, HNF1A, HNRNPA2B1, HOOK3, HOXA11, HOXA13, HOXA9, HOXC11, HOXC13, HOXD11, HOXD13, HRAS, HSP90AA1, HSP90AB1, IDH1, IDH2, IGH, IGK, IGL, IKBKB, IKZF1, IL2, IL21R, IL6ST, IL7R, IRF4, ITK, JAK1, JAK2, JAK3, JAZF1, JUN, KAT6A, KAT6B, KCNJ5, KDM5A, KDM5C, KDM6A, KDR, KDSR, KEAP1, KIAA1549, KIF5B, KIT, KLF4, KLF6, KLK2, KMT2A, KMT2C, KMT2D, KNL1, KRAS, KTN1, LASP1, LCK, LCP1, LEF1, LHFPL6, LIFR, LMNA, LMO1, LMO2, LPP, LRIG3, LRP1B, LSM14A, LYL1, LZTR1, MAF, MAFB, MALT1, MAML2, MAP2K1, MAP2K2, MAP2K4, MAP3K1, MAP3K13, MAPK1, MAX, MDM2, MDM4, MECOM, MED12, MEN1, MET, MITF, MLF1, MLH1, MLH3, MLLT1, MLLT10, MLLT11, MLLT3, MLLT6, MN1, MNX1, MPL, MRTFA, MSH2, MSH6, MSI2, MSN, MTCP1, MTOR, MUC1, MUTYH, MYB, MYC, MYCL, MYCN, MYD88, MYH11, MYH9, MYO5A, MYOD1, NAB2, NACA, NBN, NCKIPSD, NCOA1, NCOA2, NCOA4, NCOR1, NCOR2, NDRG1, NF1, NF2, NFATC2, NFE2L2, NFIB, NFKB2, NFKBIE, NIN, NKX2-1, NONO, NOTCH1, NOTCH2, NPM1, NR4A3, NRAS, NRG1, NSD1, NSD2, NSD3, NT5C2, NTRK1, NTRK3, NUMA1, NUP214, NUP98, NUTM1, NUTM2A, NUTM2B, OLIG2, OMD, P2RY8, PAFAH1B2, PALB2, PATZ1, PAX3, PAX5, PAX7, PAX8, PBRM1, PBX1, PCM1, PCSK7, PDCD1LG2, PDE4DIP, PDGFB, PDGFRA, PDGFRB, PER1, PHF6, PHOX2B, PICALM, PIERCE2, PIK3CA, PIK3R1, PIM1, PLAG1, PLCG1, PML, PMS1, PMS2, POLE, POLH, POT1, POU2AF1, POU5F1, PPARG, PPFIBP1, PPP2R1A, PPP6C, PRCC, PRDM1, PRDM16, PRF1, PRKACA, PRKAR1A, PRRX1, PSIP1, PTCH1, PTEN, PTK6, PTPN11, PTPN13, PTPRB, PTPRC, PTPRK, PWWP2A, RABEP1, RAC1, RAD21, RAD51B, RAD51C, RAF1, RALGDS, RANBP17, RANBP2, RAP1GDS1, RARA, RB1, RBM10, RBM15, RECQL4, REL, RET, RHOA, RHOH, RMI2, RNF213, RNF43, ROS1, RPL10, RPL22, RPL5, RPN1, RSPO2, RSPO3, RUNX1, RUNX1T1, SBDS, SDC4, SDHA, SDHAF2, SDHB, SDHC, SDHD, SEPTIN5, SEPTIN6, SEPTIN9, SET, SETBP1, SETD2, SF3B1, SFPQ, SH2B3, SH3GL1, SHTN1, SLC34A2, SLC45A3, SLX4, SMAD2, SMAD3, SMAD4, SMARCA4, SMARCB1, SMARCD1, SMARCE1, SMO, SND1, SNX29, SOCS1, SOX2, SPECC1, SPEN, SPOP, SRGAP3, SRSF2, SRSF3, SS18, SS18L1, SSX1, SSX2, SSX4, STAG2, STAT3, STAT5B, STAT6, STIL, STK11, STRN, SUFU, SUZ12, SYK, TAF15, TAL1, TAL2, TBL1XR1, TBX3, TCEA1, TCF12, TCF3, TCF7L2, TCL1A, TENT5C, TERT, TET1, TET2, TFE3, TFEB, TFG, TFPT, TFRC, TGFBR2, THRAP3, TLX1, TLX3, TMPRSS2, TNFAIP3, TNFRSF14, TNFRSF17, TOP1, TP53, TPM3, TPM4, TPR, TRA, TRAF7, TRB, TRD, TRIM24, TRIM27, TRIM33, TRIP11, TRRAP, TSC1, TSC2, TSHR, TTL, U2AF1, UBR5, USP6, USP8, VHL, VTI1A, WAS, WDCP, WIF1, WRN, WT1, WWTR1, XPA, XPC, XPO1, YWHAE, ZBTB16, ZCCHC8, ZFHX3, ZMYM2, ZNF331, ZNF384, ZNF521, ZRSR2
Column: pone.0205022.s002.xlsx-Sheet1-Table_S2_A_list_of_reported_cancer-related_genes
Caption: to a gene list including the Cancer Gene Census provided in the COSMIC database (**S2 Table**)  A list of reported cancer-related genes.(XLSX)  Click here for additional data file

Paper: PMC6171902
